Gene lists read by software from the paper's tables and supplementary files (Rummagene). Names were converted to human gene symbols, whatever the organism studied; row order is not kept.

Genes (7): ANGPTL3, CXCL10, FABP7, FADS2, GCK, HMGCR, LPL
Column: 1471-2164-12-522.nxml--Unnamed_0
Caption: in ATP production (atp5c1 and atp5g3) and protein synthesis, such as ribosomal subunits (mrpl22, mrpl2**7**)  Genes involved in the main physiological processes regulated by genetic and diet factors interactionsHPDHPGDHSD17B4CTPSDCKGMPRNT5ETLN1

Genes (8): CTPS1, DCK, GMPR, HPD, HPGD, HSD17B4, NT5E, TLN1
Column: 1471-2164-12-522.nxml--Gene_name

Paper: PMC3377934
